Paper: PMC7852153
Gene lists read by software from the paper's tables and supplementary files (Rummagene). Names were converted to human gene symbols, whatever the organism studied; row order is not kept.

Column: 40104_2020_524_MOESM5_ESM.xlsx-Table_S3-Unnamed_6
Caption: samples were measured in triplicate. The primers of selected genes were listed in Table **S3**  Additional file 5: Table S3. List of 755 DEGs between adipogenic and myogenic precursors derived from pig skeletal muscle. Table S4. List of GO terms based on 755 DEGs between adipogenic and myogenic percursors derived from pig skeletal muscle. Table S5. List of KEGG terms based on 755 DEGs between adipogenic and myogenic percursors derived from pig skeletal muscle
Genes (467): BCAR3, ST6GALNAC1, ZNF385B, RGS22, CAVIN2, FRMD4B, MCAM, PLCXD2, SALL1, TRIM55, SEC22B, CCNA1, CDH6, SNTA1, SCG5, TM7SF2, INHBA, MID1, SEMA6A, PDLIM3, PPARG, ADAMTS14, SLC22A23, LRRC2, ITGB6, GSC, GFPT2, KCNIP3, MLLT3, DES, CILP2, HAND2, FZD3, RBM20, MGP, LZTS1, PTPRE, DLL1, RGR, COL8A1, RHOB, STK17B, CMTM5, MYL4, PALMD, AFAP1L2, SYT15, TRIM72, KCNN2, PLCB4, MAP3K9, CASQ2, HHIP, RIPK4, KCNK5, EREG, CYP26A1, KLHL40, HID1, CRABP2, INPP5J, FAM167B, FBN2, THBS2, NES, SP8, RERG, ROBO3, HOXA4, CD70, LDB3, ALS2CL, IRX3, LYPD1, FHOD3, AGTR1, SCN9A, JCHAIN, MYF5, MSTN, TYR, ADCYAP1R1, SERPINB10, ST3GAL5, PI15, RGS14, PFKFB1, CTRC, KCNN1, MYLK2, KIT, CNKSR2, TDRKH, CMKLR1, SLC43A2, HEY2, DTX4, SEMA3E, GDA, ROR1, SLC16A7, ARID5A, CDK5R1, LVRN, PADI6, SNAP25, SLCO2B1, CEBPA, GPR52, PRSS35, PGAM2, CBLB, ATP1A2, SP6, MXRA5, COL8A2, COL19A1, HOXA3, SHISA2, PKIB, LINGO4, CDKN2B, VASH2, CPXM2, KLHL30, ICA1L, SCN5A, TRPA1, TM4SF1, KLHL35, SLC44A5, LEPR, FOS, RYR1, UGCG, ACE, ANKRD1, TRPC6, KCNJ11, FZD5, AQP10, SYTL2, LAD1, KCNRG, FZD6, SBK1, TENM1, TNNC1, DLX3, MAP2, BLNK, XK, ZNF804A, BHLHE22, SULT2B1, CLGN, NIPAL2, MYO16, RASL11B, ZNF536, NUDT14, FRMD3, MET, MDGA2, CKM, IL21R, CHRNG, SERINC2, HEYL, TRH, PGM5, CSRP3, ATP2B3, IQGAP2, PLXNB3, HES6, LRRC4, IGF1, TSPO, B4GALT6, RND1, SVIP, SH3TC2, SKAP1, SPATA21, GPR34, PITX3, HRC, NOVA1, TGFB3, DKK1, FAM174B, SPHKAP, MMP15, REEP1, MYPN, PTGFR, TMC1, PRXL2B, CHDH, SRPK3, DUSP10, MEF2C, TNNT1, TSPAN9, SIM2, FGF10, RBM24, TMOD2, ELMOD1, HDAC9, CHRND, TRIL, TMEFF2, ADAM28, PTH1R, KIF21A, ADAMTS9, SUSD4, CCDC141, DUSP29, SMPX, GAD1, SGCA, C1QTNF3, SEMA3B, HECW2, SYCP2, CRYAB, GPRIN3, HES4, STK26, SEMA3G, SOX11, MYOT, RCSD1, WNT9A, TMEM182, MMP3, TUBB2B, OPN1SW, CA4, TRIM63, DMBT1, LRIT1, ACTN2, PTX3, TAGLN3, ADAM7, S100A1, ETV4, FAM131C, AGTR2, HSPA12B, CCKAR, INPP4B, CXCL8, TCF7L2, OBSL1, CAP2, EDN1, RASSF2, FRZB, GABRP, CNTFR, PLCH2, LIMCH1, EGR3, EGR2, CD82, ADORA1, SLC2A12, ALX1, CELF2, EPDR1, IGFBP5, ALPK2, EGLN3, ENO3, KLHL31, ADCYAP1, MYOD1, TNNT2, TNNI1, ALOX15, CPT1B, ACSM5, POPDC1, CORT, ENTPD1, ABLIM2, ENG, IGSF1, CYTIP, COL11A1, NXPH1, GEM, ACVR1C, CORO2A, NEFM, ESRP1, SLC15A2, CHST8, VGLL2, EFNB2, MEOX1, TSPOAP1, RANBP3L, SCN3B, ARPP21, JAKMIP1, JAG2, NTF3, SERPING1, ACTA1, KCNA3, GRIA4, FGFR4, MME, PIK3R5, ELF3, TDRD12, MYL11, PROKR2, CXCR4, CALML4, IL12RB2, S100A9, OLFML2B, FITM1, SP7, PCDH11X, ANGPT4, SIX2, PADI4, PPP2R2B, AMMECR1, MYH2, BTG2, LYZ, CH25H, MAMDC2, CIDEA, SMPDL3B, CCDC146, OLFM3, RLN2, KY, HBM, KCNE1, SSPN, CCL21, FLRT3, IL26, HHLA2, TMEM51, SPINT1, NTS, CLDN6, RASSF7, DLG2, POPDC3, CXCL12, ASB5, CCDC88C, CES1, GCOM1, VANGL2, CSDC2, ALDH1A2, TLR10, HJV, MYOG, PTGIR, KRT19, TGM5, PLPPR1, MYCN, RRAGD, SCN4A, KIAA1671, S100A8, FGFR2, FGF13, CYSLTR2, BCAS1, GPM6B, HOGA1, VEGFD, SHROOM3, VWDE, ANO5, PDE6C, TOX, STRIP2, HSPB3, INKA2, EBF2, ADAMTS8, MATN2, STAC3, SLC7A10, FRMPD1, LRRC15, SACK1G, IL18, MYL2, RPS6KA5, PON1, RXRG, PCDH17, PLCL1, ASIC3, FXYD6, TSPAN7, DOCK8, LCN2, BHLHE41, ATP6V1B1, R3HDML, MYBPH, TENT5C, MYOM1, LMOD2, PITX2, AK1, FN3K, ADAM19, ITGA6, DLG3, LMTK1, EYA4, SYNPO2, AKAP5, UNC45B, CPXM1, HMGCLL1, SIM1, CA3, ERP27, RSPO2, PPP1R14C, MOGAT1, SYT6, FAM180A, SYNPO2L, EYA2, KCNQ4, STOX2, SPSB4, RIPOR3, SDK2, MYL10, ACTC1, ITGBL1, SCUBE1, DPEP2, ACSS1, GADD45G, SYP, MBP, CTTNBP2, S100A12, TPPP3, KLF5, SFTPA1, PLA2G3

Column: 40104_2020_Article_524.nxml--Gene_symbol
Caption: of lncRNAs. The cis target genes of differentially expressed lncRNAs were shown in Table **2**  Cis target genes of differentially expressed lncRNAsSIX 1SLC8B1PNMA8A–ZNF180ADAMTS9COL5A1CHST11ATP6V1G1OverlapWDFY3MATN4CYTL1NAV2ADAMTS2KMT2DARID2RCOR1
Genes (15): SLC8B1, CYTL1, PNMA8A, COL5A1, ATP6V1G1, MATN4, WDFY3, ARID2, KMT2D, CHST11, NAV2, ZNF180, ADAMTS2, RCOR1, ADAMTS9

Column: 40104_2020_524_MOESM2_ESM.docx-0-Gene
Caption: Additional file 2: Table S2. Primer sequences used in qRT-PCR analysis
Genes (14): LPL, TRIM55, MSTN, ADAMTS9, MYOD1, PDGFC, FGFR2, ITGA9, MYOG, MEF2C, PDGFD, MYF5, GAPDH, GLRB
